Source: Rummagene, which extracts columns of genes from supplementary tables. Genes are given as human symbols even where the study used another organism, and not in the table's order.

Genes (9): ATM, CDKN2A, CFTR, CPA1, BRCA1, CPB1, PALB2, BRCA2, PRSS1
Column: v1.xml-Table_1-Unnamed_0

Paper: PMC10548451
